Source: Rummagene, which extracts columns of genes from supplementary tables. Genes are given as human symbols even where the study used another organism, and not in the table's order.

Genes (31): WT1 ZFP36L2 DNM2 CNOT3 EED SUZ12 PTEN NRAS ETV6 NOTCH1 JAK1 NOTCH3 ASXL1 CHD4 CDC27 SPI1 POTEG IL7R EZH2 RUNX1 FBXW7 TMEM200C CATSPER4 GATA3 CTCF FGFR1 COL6A5 JAK3 KRT38 PHF6 U2AF1
Column: cjcr-34-2-83.nxml--Genes
Caption: **Supplementary Table S6**  Biological function of top gene mutationsNOTCH1FBXW7NOTCH3PHF6SUZ12ASXL1CHD4CTCFEZH2JAK3JAK1IL7RNRASPTENETV6RUNX1WT1CDC27CNOT3MTRNR2L2DNM2COL6A5U2AF1ZFP36L2

Genes (23): CNOT3 WT1 COL6A5 IL7R ASXL1 JAK3 U2AF1 NOTCH1 EZH2 NOTCH3 PTEN DNM2 CTCF SUZ12 RUNX1 CHD4 ETV6 FBXW7 CDC27 ZFP36L2 NRAS PHF6 JAK1
Column: cjcr-34-2-83.nxml--Gene
Caption: **Supplementary Table S6**  Biological function of top gene mutationsNOTCH1FBXW7NOTCH3PHF6SUZ12ASXL1CHD4CTCFEZH2JAK3JAK1IL7RNRASPTENETV6RUNX1WT1CDC27CNOT3MTRNR2L2DNM2COL6A5U2AF1ZFP36L2

Paper: PMC9086577
